Gene lists read by software from the paper's tables and supplementary files (Rummagene). Names were converted to human gene symbols, whatever the organism studied; row order is not kept.

Genes (114): LGI1, GABRD, CERS1, EFHC1, CLCNKB, CNTNAP2, ADGRV1, AFG2A, NHLRC1, SCN8A, SLC7A6OS, NEXMIF, CLN8, RBFOX1, CACNB4, GABRA1, SCN3A, SCN1A, CPA6, SLC6A1, SRPX2, KCNT1, SPTAN1, POLG, SYN1, YEATS2, PIGQ, STXBP1, KCNMA1, CACNA1H, SNX27, CHD2, GAL, CHRNA2, RBFOX3, KIAA1217, CSTB, CILK1, PRICKLE1, RAPGEF2, NPRL3, PRDM8, STX1B, CLCN2, TBC1D24, JRK, SAMD12, NBEA, ALG14, KCNQ3, PLCB1, ATP1A3, SNIP1, EPM2A, MARCHF6, CHRNB2, HCN1, MEF2C, ASAH1, TNRC6A, ADRA2B, GOSR2, LRRC37A2, GDF1, MAF, KCNA1, SLC25A22, RORA, GRIN2A, SCN2A, CHRNA4, TUBA1A, DEPDC5, STRADA, MT-ND5, SLC2A1, WWOX, STARD7, CASR, SYNGAP1, SLC12A5, ABCB1, PRICKLE2, MICAL1, SCARB2, SCN1B, RORB, KCNC1, CHRNA7, NPRL2, PRRT2, HCN2, DPM2, SZT2, KCTD7, PCDH19, GABRB3, SEMA6B, ATN1, SETD1A, CNTN2, ARX, PLPBP, RELN, ALDH7A1, SLC35A3, GRIN1, GABRG2, LMNB2, CACNA1A, KCNQ2, IER3IP1, CDKL5, SCN9A
Column: mmc3.xlsx-GeneCards-SearchResults-Gene_Symbol

Genes (26): CACNA1A, TNRC6A, RORA, CACNA1H, YEATS2, WWOX, CPA6, SCN9A, GABRG2, GOSR2, EFHC1, PLPBP, SCN1A, ASAH1, CLCNKB, KCNQ2, ABCB1, ADRA2B, NBEA, LMNB2, CNTN2, CASR, DPM2, ADGRV1, SLC7A6OS, CHRNA2
Column: mmc4.xlsx-Sheet1-Gene_refGene; mmc4.xlsx-Sheet1-Gene_knownGene; mmc4.xlsx-Sheet2-Gene_Symbol

Genes (24): EFHC1, NBEA, YEATS2, DPM2, CASR, SCN9A, CPA6, PLPBP, CLCNKB, LMNB2, SCN1A, TNRC6A, ABCB1, SLC7A6OS, ADGRV1, WWOX, CACNA1A, ASAH1, GABRG2, CACNA1H, CNTN2, CHRNA2, RORA, KCNQ2
Column: mmc4.xlsx-Sheet1-Gene_ensGene

Paper: PMC11743308
